Paper: PMC6463205
Source: Rummagene, which extracts columns of genes from supplementary tables. Genes are given as human symbols even where the study used another organism, and not in the table's order.

Column: main.nxml--Unnamed_0
Caption: KFTXlow, and KFlow cells were correlated with OVV growth efficacy in these cell lines (**Table1**)  Top 10 Maximally Upregulated and Downregulated Genes Based on Microarray AnalysisUpregulated genesEEF1A2S100PSTEAP1ABCB1SMARCA1ITGBL1IGF2LOXL2PADI1Downregulated genesAKR1B15NEFLFSTL1IRX4CES1GJB6NELL2SMOPHEX
Genes (18): PHEX, FSTL1, NELL2, S100P, NEFL, GJB6, LOXL2, IGF2, PADI1, IRX4, SMARCA1, ABCB1, SMO, CES1, EEF1A2, STEAP1, AKR1B15, ITGBL1
